Paper: PMC6143611
Source: Rummagene, which extracts columns of genes from supplementary tables. Genes are given as human symbols even where the study used another organism, and not in the table's order.

Column: 41598_2018_32336_MOESM1_ESM.xlsx-All_Results-Sample
Caption: were lethal at the tested concentration, and resulting data are provided in Supplementary Table **S1**  Dataset 1
Genes (17): RPS21, RPS29, RPS18, RPS13, RPS27, RPS24, RPS16, HTR1E, RPS17, RPS28, FAU, RPS23, RPS20, RPS15, RPS26, RPS19, RPS25

Column: 41598_2018_32336_MOESM1_ESM.xlsx-Dg_Increased-Sample; 41598_2018_32336_MOESM1_ESM.xlsx-Dg_Decreased-Sample; 41598_2018_32336_MOESM1_ESM.xlsx-Ds_Decreased-Sample
Caption: were lethal at the tested concentration, and resulting data are provided in Supplementary Table **S1**  Dataset 1
Genes (16): RPS16, RPS20, RPS28, RPS29, RPS27, HTR1E, RPS15, RPS17, RPS18, RPS26, RPS21, RPS24, RPS19, RPS23, RPS13, RPS25

Column: 41598_2018_32336_MOESM1_ESM.xlsx-Toxic-Sample
Caption: were lethal at the tested concentration, and resulting data are provided in Supplementary Table **S1**  Dataset 1
Genes (16): RPS18, RPS13, RPS19, RPS15, RPS25, FAU, RPS29, RPS28, HTR1E, RPS23, RPS16, RPS20, RPS17, RPS21, RPS24, RPS26
